Paper: PMC9573988
Source: Rummagene, which extracts columns of genes from supplementary tables. Genes are given as human symbols even where the study used another organism, and not in the table's order.

Column: Table2.XLS-SuppTable2-Unnamed_3
Caption: Click here for additional data file
Genes (207): GRM1 ZNF326 TIMELESS MAP3K7 ABCA5 ZNF77 RGS4 CARF BMAL1 ANKK1 NPTX2 HTR1B PBX3 AKAP12 PRDM2 RARRES2 OPRM1 SLIT2 PTH2R STK3 OXTR RBM3 SORBS1 RUNX1 TUSC3 DPF1 SRRM4 SLC1A2 ODC1 C8orf74 CRHR2 CLOCK CRHR1 ZCCHC7 GRTP1 RBFOX2 TNF TCL1B GRIK4 CDH11 DRD3 SH3KBP1 SEMA3D DPP10 RHEB HTR2A ADARB1 FAM13A GPHN GSK3B FAM110C KCNMB2 CXCL8 GRIN2A CNTN5 SCUBE2 COQ8A GABRG2 FZD4 PHOSPHO2-KLHL23 LRRTM4 NINJ2 CRHBP TH ANO3 SCCPDH FGD4 TAAR6 CCDC170 SESN3 TBX19 GRIA3 PDE4B FYCO1 MFSD2A HDAC4 DNAH8 AVPR1B FHDC1 MLLT3 PLPP3 TBC1D25 FER1L6 B3GALT5 DACH1 HTR1A ACTC1 NOS3 TMEM165 FOXL1 PABPC4L CCKBR BDNF LEPR SEMA6A GOT2 TMEM132C RPS6KC1 SCN8A NOS1 CTPS2 MEF2C IWS1 KCNIP4 ACSBG1 MAPK1 CHRM5 CSMD1 BBOX1 ATP10A SLC6A4 KIAA1549L FAT3 OR5AU1 IGSF5 MAU2 NRXN1 ARL5B NCAM1 HCRTR2 PTBP2 PCDH15 PBK FAH HIBADH ACTN2 SEL1L SGO1 FLT1 RIMS1 FOXD1 TPK1 NTRK2 TPH1 ARFGEF3 PCSK5 ADAMTS14 DMTF1 ZNF804A DISC1 RGS2 CREB1 SLC6A3 TPH2 TBX20 CTNNA3 SLC6A2 FKBP5 SLC1A3 IL6 AMIGO2 SPRED2 COMMD10 DNMT3B ITIH4 ADAMTSL1 PRKCE CCDC7 HS3ST3B1 COPRS HTR2C INPP1 NAV3 TMX3 FSTL5 POTEG SAT1 NUP35 TXNRD2 CD38 HSD11B1 ACMSD SEMA3A GALC MTPAP GRIN2B CAPN15 AKT1 HOMER1 HSPA1B TAS2R42 NUGGC OTUD7A LUZP2 HTR1E NT5E FAM114A2 PREX1 KCNA4 PSME2 PROM1 DYNLRB2 ABCB1 TENM1 PGBD4 ASTL SMYD3 IL7 SEPHS1 BBS5 FAM187B TRPC1 ENPEP DRD2 SYNDIG1 ADGRL2 COMT

Column: Table2.XLS-SuppTable3-Unnamed_1
Caption: Click here for additional data file
Genes (142): PTH2R NRXN1 BMAL1 ZCCHC7 NUGGC FGD4 AMIGO2 IL7 GSK3B OR5AU1 TRPC1 FZD4 SRRM4 SLC1A2 NTRK2 STK3 CARF PABPC4L TAAR6 GRTP1 DMTF1 PSME2 CDH11 ACMSD HSD11B1 TIMELESS TMEM132C CXCL8 CD38 RPS6KC1 ODC1 FAH NAV3 GRIN2B CLOCK AKT1 CCKBR CRHR2 RHEB COQ8A ACTC1 DRD2 CTNNA3 AKAP12 B3GALT5 IL6 PROM1 INPP1 TMX3 PDE4B SESN3 HTR1B PBX3 GRM1 TPH1 FAT3 CCDC7 ZNF326 NOS3 SLC6A2 FER1L6 LEPR SLC6A4 MEF2C DNMT3B RUNX1 GOT2 COMT ADAMTS14 RARRES2 FOXL1 LUZP2 SCN8A ACTN2 NCAM1 HTR2A OPRM1 ABCB1 HS3ST3B1 GABRG2 FKBP5 BDNF CSMD1 MAU2 DPP10 DYNLRB2 C8orf74 CRHR1 PRKCE MAPK1 SLC1A3 ADARB1 DISC1 CRHBP SPRED2 TBX19 HTR1A RGS4 TPH2 NINJ2 GALC SORBS1 TMEM165 KCNMB2 KCNIP4 IGSF5 HIBADH SEL1L AVPR1B PBK SGO1 HCRTR2 SLC6A3 SCCPDH FAM110C ZNF804A TBX20 FSTL5 DRD3 ANKK1 SLIT2 MLLT3 ARFGEF3 HTR1E TNF OXTR FLT1 HOMER1 KIAA1549L DPF1 NPTX2 ASTL CREB1 NOS1 BBS5 ACSBG1 CHRM5 TXNRD2 MTPAP ITIH4 TUSC3 LRRTM4
